Paper: PMC7377940
Gene lists read by software from the paper's tables and supplementary files (Rummagene). Names were converted to human gene symbols, whatever the organism studied; row order is not kept.

Column: CPR-53-e12853-s003.xlsx-List-Supplementary_Data_3
Caption: there were 77 proteins regulated by both VHL and hypoxia in 786‐O cells (Data **S3**)  Data S3  Click here for additional data file
Genes (40): VAV2, NBAS, SYNPO, ANLN, P4HA2, IGFBP3, EHD2, ECE1, HMGB2, PIR, GIGYF2, NUSAP1, STAT1, IPO7, PSMD6, CDC73, HDGF, PLK1, PMVK, BASP1, GOLM1, AIP, EPN1, BAZ1B, LMAN2, S100A6, ERAP2, CDK1, ATP5PF, KIF23, ACSL4, IRS2, NCK1, TOP2A, FASTKD4, P4HA1, SERPINE1, NDRG1, CPNE3, PAF1

Column: CPR-53-e12853-s004.xlsx-List-Supplementary_Data_4
Caption: and DNA methylation levels regulated by both VHL and hypoxia in 786‐O cells (Data **S4**)  Data S4  Click here for additional data file
Genes (971): P4HA2, LCE2A, LCN12, MMP23B, AJUBA, PHF20L1, ZNF821, NQO2, EMILIN2, PRR30, ACSM2A, C1QTNF6, SKA1, AFAP1L2, ZNF461, KRTAP5-4, DUSP1, LPCAT1, SUPT20HL1, PACSIN2, PLPP1, MAP3K5, EREG, SGCB, THOC3, CCIN, ZNF609, OMP, PPP3CC, PPM1G, RPL3, POLR1E, TNRC18, HTRA1, CKMT1A, EXT2, CHCHD3, SP4, TOMM20, PTDSS1, TUBA1A, CD83, TPRG1L, PRSS36, STX12, TMEM141, ZNF248, ZNF135, ACAD8, PDCL, CASP2, RBM14-RBM4, C12orf76, TPTEP2-CSNK1E, CSF2, ST8SIA5, B3GNT7, RTF2, OLFM1, METTL9, ADAMTS9, STK38L, CYP2R1, IRS2, CBY1, KLHL35, HSF2BP, SAE1, FOLR3, KLHDC10, SEC14L2, FEZF1, HARS2, ENO2, RAB4A, PDCL2, TNNC1, B3GNT8, SLC5A5, QSER1, AKAP12, TMEM144, GPN1, ANP32B, PINK1, SNX24, RPL7L1, NIBAN1, ACOX3, TXNDC5, LRRC57, PYGL, WDR45B, OR8G5, PTTG1IP, OR13J1, EIF2S1, EDN1, B4GALT6, ZBTB9, MNX1, RWDD2B, LRRC39, ZFYVE28, SH3BP5, IL11RA, TMEM98, ICAM2, IFNAR2, ACVR2A, PGBD2, NPR3, IKZF5, XKR8, MTAP, DNAJC9, C2CD4D, GOLGA6L19, GRK5, TIPE3, MAP3K7CL, SUMF2, LAPTM5, TMEM139, BLZF1, LRRC23, TM4SF19, SAMD8, HEY1, FOXK1, CST1, AIRIM, WTAP, NELFE, ISM2, SIRAL1, MFSD1, NOM1, CPNE6, SLC7A1, DHRS13, STRADA, STON1, DRGX, HK1, TTLL1, IL32, CRNN, CGREF1, ZNF584, TBC1D2B, TBCK, PFKL, SERPINB7, HINFP, MAP3K15, VN1R4, TFAP2C, MBL2, PAH, C1orf21, SNIP1, HNRNPUL1, TBX3, TMEM9B, GALK2, GAGE13, NDUFA9, PPP1R14C, MESD, SYBU, CYP3A4, SLAMF7, UBALD1, AHCY, KRT14, CSGALNACT2, HAS2, PTPN18, FAS, KCNN3, ZNF512, TARDBP, HOXD3, IFT57, GLIPR2, SCN11A, DAW1, CXCL8, KBTBD4, AMPD3, CPED1, GPRC5C, KCMF1, GRID1, KAT6B, GNAT2, ADI1, CT47A6, TUFT1, NRP2, TM6SF2, SH2D3A, SLC5A3, DPYSL4, SMR3B, CNKSR3, GAGE12I, SEMA5B, DHRS4, ENPP7, OR5F1, PANX1, CCDC127, NCF2, SETD1A, RANBP10, CAMK1D, SWAP70, CAPZB, SYAP1, KCTD1, DDX39B, ZNF554, LOX, C19orf84, FOXS1, GCNA, ZRANB1, DCDC2, YKT6, FLT3, CBFB, DLG5, PRODH2, LCOR, PTGES3L, ALYREF, ITPR1, CDH2, ZDHHC7, BLTP2, GDF6, ATG10, XPNPEP1, PDHA1, ISOC1, ANKLE1, MECR, NIPAL3, GMEB1, PGRMC2, TPI1, TCF19, MTERF3, CPLANE1, OLIG1, DSG2, STC1, NEK6, TIMM22, JUP, RPUSD4, HDAC4, PGBD5, DOCK9, TMEM242, TFAP2A, SCIN, SUMF1, COQ8A, ZNF34, SPATA12, CIRBP, ZNF540, CNOT8, PDCL3, FAM107A, ASPDH, PPP1R1A, CEP97, TSPAN1, PCDHA10, CDY2A, PAG1, RASSF10, KIF12, SGMS2, FBXO22, KCNAB1, ZFP69B, KLHL40, USP19, CYFIP2, HNRNPA1, WDR20, DDI2, CPA4, RECK, ADAM17, TEC, TMX4, SYNC, NADK2, ASCL5, MSN, ECSCR, ANP32A, HSD17B14, TMEM43, CREBZF, TRIB2, PANO1, GNL3L, STXBP6, CD33, SLC35F2, PCGF6, HNRNPF, RBM4, EPM2A, RTL1, SYTL2, DYNC1I1, CREG2, CALHM6, GPR146, MXRA7, EIF4A2, FTCDNL1, SFN, CNTNAP3B, LTBP1, CMTM6, DKK3, ZNF583, RSRP1, KCNE3, LOC102724197, KHNYN, ZFYVE21, GBF1, SLC31A2, RASGRP1, CHIC1, NBPF10, FAM47E-STBD1, NMNAT1, EEF1G, PARP1, HNRNPAB, ZPR1, GPR107, CBFA2T2, EBF1, RAP2A, FRMD6, FAM107B, TLCD3A, TMEM8B, SLC16A12, EZR, CNTROB, TMEM178B, THYN1, OR5B3, FNDC10, NPIPA7, CYTIP, LCE5A, NEDD8-MDP1, COMMD9, ALKBH5, LHFPL6, SRR, NPIPA3, AAMDC, TACC1, H2BC18, HILPDA, CYGB, SOSTDC1, INSIG2, DHX38, WRNIP1, POFUT1, GAD1, RPS10-NUDT3, IFNA14, RAB3IP, HADHB, RFTN1, ZFP62, IFI27L1, HSPA1L, TOX3, MAP1LC3B2, NAP1L4, NHEJ1, LRIG1, OPRM1, AKAP6, EEF1AKMT1, RAB30, GPR55, RHEX, FAM178B, PPBP, SELENOT, BMPER, ADRB2, G0S2, CLN5, BEND5, AFAP1L1, KLHL20, FKBP9, ZNF547, TBCCD1, CNDP2, PARPBP, TRIM59, PPARD, EARS2, MRGBP, HABP4, LAPTM4A, KIF18A, SLC17A1, SPINDOC, HK2, ZNF175, BIK, UST, TASP1, GOLGA8M, GOLGA6L10, ANXA8, PRAMEF4, KLF7, GALNT3, RPA2, ARPC1B, MEI1, SLFN5, DCUN1D2, RNF187, VMP1, ARSD, RSRC1, PHGR1, GLOD4, PHOSPHO1, ARMCX1, MYEF2, KCNT2, RHBDL2, FGR, OR10AC1, RNASEH1, MMAB, GLRA1, TRMT2B, CST6, ZNF223, RND3, PPM1H, PDK1, HEXIM1, TLR2, DCAF17, VDAC3, OARD1, CCDC85B, PANK2, HEATR3, GTF2E1, PIK3CG, H2AC6, OTUB2, SLC49A4, FSD1L, TYRP1, RAI1, CALM3, EIF4B, ANK1, CAPN6, CFAP69, CYB5D2, GIGYF1, CCT7, IRF8, ZNG1A, CHML, PMP22, MKNK2, MTHFD2, RAB1A, OSMR, B3GALNT2, SUN2, MIS18BP1, F3, CENPL, PCSK2, MKRN2, SEC24C, VTI1B, NPEPPS, PLA2G4C, ATOH8, MT-CYB, LPAR6, NAGK, PHACTR2, EDEM3, SART3, IDH3A, ELL2, GIN1, TLN2, LETMD1, NDEL1, SIAE, MSANTD3-TMEFF1, DNAJC8, FKBP5, RAB22A, ACSL1, NEURL1, NOG, PML, GOLIM4, P4HA1, LYPD1, SLC4A4, ATOH7, ARK2N, GMPR2, PID1, ETV4, MAEL, ESRRG, PIP5KL1, GOLGA8B, TGFBI, CHRM2, KRTAP4-2, EPHA4, KIF4A, EOLA1, EIF2B2, IDNK, MED11, KLHL2, ASB9, ARHGAP11A, IFNAR1, TESPA1, PKNOX2, CYB5B, CREB3L1, MANF, DCTN5, CD8B, H3-5, TCAF2, CYP2U1, ADGRE1, KLF4, ADM, BRK1, SDCCAG8, SULT6B1, HOXB2, STAC, DUSP2, USP54, ALPG, TGFB1, AGT, SERPINB8, ANKRD13A, GTF2H1, BECN1, COPS7A, PVALB, LAMP3, FUNDC2, CLDN2, TFRC, MATN1, CHST9, COL13A1, AP3B1, TNFRSF11B, STAT4, RALB, TAX1BP3, C17orf58, WNT5A, DBP, YIPF2, WFDC10B, SLC15A4, GPR137, TUBB6, SHMT2, PPP1R3C, TMEM200B, MACROD2, MSANTD3, PGAM2, ANXA2, KLF5, MAPK14, POLR2D, EIF3CL, CALHM3, ENPP5, RRM2, VGLL2, DDIT4, KYAT3, ZNF778, EPO, SWSAP1, PDIA3, SEC22A, LMNB1, MPIG6B, TMEM64, EIF2B1, HNRNPLL, PPM1L, P3H2, BOD1, RGMB, ENOPH1, SLC2A1, RSPO3, ERC1, DCAF12, ODC1, PTPN21, RHBDD2, WFDC5, ARB2A, TENT5A, ACAT2, IFT88, COX7A2L, ACBD7, KLF11, DNAJB1, SUGCT, H2AZ2, LY6G6C, PRELID2, SLC1A4, SLC25A26, SYTL3, MRFAP1L1, EIF5, BAMBI, GJB1, PRSS35, LNX1, KRT34, CCN2, ARL8A, RBM8A, STN1, QSOX1, PNLDC1, PRRG3, SMIM3, CGB5, LRRC18, SH3GL3, EEF1B2, MAN1C1, DHRS9, ARL16, CDYL2, SSRP1, CACNA1F, TEKTIP1, MST1R, PLAAT1, ZFP36L1, TARM1, PIRT, GALNT2, TOR3A, TTC9, ADCY6, DHRS4L2, DDX42, EGLN3, MCCC2, ARHGAP10, OR2W3, STT3A, PDHB, IMPDH1, DPF1, ACTR1B, MANBA, WHR1, SLC25A6, TIMM21, LEF1, SLC25A15, ADGRF5, MKRN3, ATG16L2, SLC16A9, RBM5, NONO, MAPRE1, STX18, RAPGEF6, LIMS1, NECAP2, SAP30, PCGF3, DHODH, TRIM9, LMBR1L, LILRA5, ZNF497, ALPK2, GRIK2, CTSV, PGRMC1, RNF139, TET1, TPM4, CYP2C8, RLF, MACIR, LUZP1, JOSD1, SLC31A1, C6orf118, TMEM101, RNF141, HFE, RNLS, RHAG, PGAP2, ZNF177, FABP4, MRFAP1, ADTRP, NFYA, TNFRSF25, BST2, LY6K, PTHLH, EXO5, CGN, NKX2-8, SREK1, SPRY1, BZW2, ZBTB46, CEACAM19, CNPY4, TTPAL, MTR, SCAI, PC, HARBI1, MT-ND1, DTD1, AKNAD1, ANK2, ZFAND4, TMEM106C, C3, ZNF143, CTRB1, RAD51, RIBC1, IL10RB, PROM2, ICAM1, DSCAML1, TMEM231, RANGAP1, CRISPLD2, DGKI, CSNK1E, FNDC3A, TULP1, GP6, BCL3, SLC35D1, CHST2, RBSN, PSMD5, TMEM44, ATG16L1, MOAP1, ZNF614, OR2B11, RASSF6, LONRF3, LDHAL6A, BMS1, SCFD2, SH3BGRL2, LMAN2L, TXNRD3, ACLY, TESK2, SGSM3, TLL2, ADAMTS16, YME1L1, THEM5, CHMP7, RRAGD, PITHD1, SFXN3, NBPF8, NTAN1, BTBD16, PRDM1, BRCC3, RASGRF1, RNF34, FRMPD1, EVA1A, PDCD5, GZMM, RECQL, CCNE2, KRTAP21-1, CCDC166, MB, PSMD2, CUTC, NT5E, HEG1, VAMP2, PTGIS, CSRP1, ARG2, LRRC38, CA9, DNAAF19, DDAH2, MEGF8, ZP1, WDFY1, SLC71A1, B3GALNT1, TRPV6, KCNQ3, ACTN2, RAP1A, FNBP1L, HCN4, RAB8A, KCNK9, EI24, TMEM176A, GAN, INS-IGF2, SLC5A2, DIPK2A, ITGA2, TENM2, WWC2, COMMD7, CARMIL2, ABO, PRPF38B, XRCC6, RBX1, MKKS, PXDN, IKBKE, CBARP, TTK, CAMK4, NRIP3, NAB2, UPRT, ZNF214, CIMIP1, ITGB8, NBPF14, CORO1C, NBPF15, PCOLCE2, ERRFI1, DNAJB13, ASRGL1, PRMT2, ZNF599, GABPA, HNRNPH1, EMC4, SLC39A14, MCC, KY, C16orf89, OPTC, CIMIP2C, SMCO4, CPM, C11orf86, BCHE, ZNF419, GLYATL1, KIF18B, RPL11, CENPP, IGFBPL1, FAHD1, ARPC5, PAK4, NFKB1, ZNF32, HDAC8, MRM2, SOX2, LENEP, ATP1B3, MR1, ZDHHC16, EDEM1, CCDC77, KRTAP3-1, TES, PARK7, RHOA, THEM6, ELP3, ANXA4, PCTP, VTN, TMEM192, FAT3, SERPINE1, DUXA, MYOM2, NT5DC3, UPF1, BEX4, CAVIN2, NUDT4, HDHD2, CLDN7, TNFAIP6, IQCC, GGTLC2, CLVS1, SACK1F, CCSER2, TTC28, UTP14A, ALDH1A1, PREP, SLC16A3, OTULINL

Column: CPR-53-e12853-s005.xlsx-List-Supplementary_Data_5
Caption: methylation levels regulated by both VHL and hypoxia in 786‐O cells (Data S4 and **S5**)  Data S5  Click here for additional data file
Genes (1025): TSPAN10, LRRC1, CYB561, GAGE8, HSPA1B, PSMB4, DUSP1, FCER1G, OPRK1, DPP8, TFPI2, SLC6A12, DIXDC1, SIAH3, LDHAL6A, PRAMEF6, RBM4B, AQP1, CHLSN, TLR4, RIMS2, TSKS, RABL2A, JTB, FRS2, ATG14, PDE11A, CD46, S100A8, CBLL2, NBPF10, GRPEL2, VGLL4, PRR20C, PNPLA1, ALG12, SRSF3, FAM184A, ZNF239, SPANXA1, PHF23, KCNIP2, CNOT11, ADAM17, ZNF225, TAS2R4, PFKFB2, GAGE2E, ARHGDIG, NPBWR1, DEMA1, MEGF10, FBXO17, LRRC37A3, SPMIP4, RSPH10B2, C20orf96, ACTN3, SPINK6, ZC3H12D, TTPAL, HSPA1A, SGPL1, HMGCS1, PCDHB3, UBE2F, AMY1A, MOSPD3, FKTN, VPS13B, RBMY1F, CLVS2, SULT1A1, OR52J3, C19orf12, SLC23A2, TMOD4, TSSK4, SCN4B, EEPD1, GAGE12J, CERT1, TRA2A, SYS1, DIAPH1, COL4A4, GOLGA6B, LRP12, DSE, NSUN5, PAPSS2, SEC14L1, KRTAP2-3, LCE1B, OMG, COPS6, ICE1, CDH24, ABAT, DENND1C, GNA12, BTBD16, HLA-E, RIPOR2, BRINP1, CTNNBL1, TMEM168, ZNF195, OPN4, CRYBB1, CCM2, FN3KRP, LIN9, ZCCHC13, HSPA4L, CALR, KCNE2, INTS8, GKN2, PCDHGA12, MED27, PTPN20, KCNJ8, UGT8, ARFGEF2, RHNO1, CT47A3, EFCAB5, TNFAIP6, RHBDL2, USP17L27, UTP11, SNU13, LZIC, LRGUK, EHF, LYST, A4GALT, CYCS, SCOC, KBTBD6, FRA10AC1, BTG2, SLC7A2, GADD45A, IKZF4, SPDYE5, ELAVL4, SCAMP5, TYW2, NAPRT, NUFIP1, MIGA1, CTAGE4, IAH1, MCM3AP, TRAPPC13, PPARD, TMEM263, RMND5B, ERICH4, IL22, RNF126, PNMA6A, DCTN1, LYG1, PPFIA2, LSM5, ARL1, MPI, NBPF9, AMY1B, SLC45A4, SPATC1, PRLR, GAGE2A, SZRD1, BARX2, ZNF653, LNPEP, BDNF, CETP, C6, LUC7L2, LYNX1, REP15, KPNA5, NAP1L5, HTR2B, KCTD5, AMBP, DIO3, OR56A1, RUNX1T1, INPP5D, ADAMTS1, MEAF6, SNAP23, IFI35, TUBB, STIL, CLDN20, AZIN1, SLC2A13, STXBP3, FBXO44, FAM168A, ZNF700, FAM221A, NPIPA7, CAMSAP3, HSPA4, BRF1, DLX1, SPANXA2, RBM15B, ZNG1F, SIPA1L1, HDAC9, POFUT1, MCM10, PRR20E, PI3, CD226, ARHGAP24, ADK, RCVRN, RBM20, SAMD9, RPL37, ETV1, ZNF331, CT47A9, STBD1, FGF1, RAB11FIP3, OTUD6B, SUGP2, BEX3, FAM174C, TP53TG3C, MEIOC, EPB41, RTL5, SMARCA4, DTX2, CLDN7, PHOSPHO2-KLHL23, PPP1R18, KLF1, SEL1L, ZNF547, RPLP1, APCS, RAB40C, UMODL1, PGCKA1, DEF8, INHBA, TNIP3, AAMP, PTS, PPIL1, PYROXD1, ARL6, MID1IP1, TMEM236, KCNAB1, RBM24, SLC25A28, RPS20, TINAG, USP17L30, GAP43, NDST1, RFX4, OR10K1, MRGPRX4, SLC35G3, DPPA4, EIF2AK2, MLX, SPRR2D, SPDYE3, VPS13D, CDCP2, PDLIM1, CD38, SCG2, ARMH2, TRIM34, PKN3, NPEPL1, ZNF845, GGTLC2, DIRAS3, IRF2BPL, FRMPD4, SCN7A, LRRC8A, DDIT4, ENPP2, GCNT2, SLC12A4, ADIPOR1, TBX3, FCMR, GRAMD1C, SPATA31D4, CLCN7, DST, USHBP1, CMTR1, RPL23, TEX13B, OVCA2, NUP205, MEPE, IFI27, CUL2, PSMD12, PGLS, PALD1, AHCYL2, CC2D2A, MAP6, UGP2, SLC30A4, OR10J5, PRPF18, PSORS1C1, CDKL3, PRPF38A, CCS, CLDN18, MSMP, NTAN1, TMEM267, BTN2A1, KRTAP10-6, ZNF304, USP2, MAGEE2, SLC16A11, NRN1, TAS2R31, FCHO1, EBPL, H4C14, LIMD1, SFXN2, GPRIN2, TBCEL, RPL7, PEX39, ST6GALNAC6, RPS5, SLC6A13, CFAP418, TAF1L, CNOT4, TAF13, TSPY4, PITX2, RNF125, EEF1B2, SEC22B, C21orf58, RPS21, SLC6A2, SGK2, USP50, SET, GAGE2D, TBR1, NSL1, C2orf78, MRGPRX3, MRPL17, MAGED1, TBCCD1, HOXB1, MRPS6, EGLN1, AHRR, TRAPPC3L, EDC3, BFAR, PIK3CB, MICAL2, PRAMEF10, TBC1D2, AGPAT1, ZFP41, TASOR, SLC3A1, AFAP1L2, CSTB, C1orf198, NGF, KCTD6, ALX1, ADAM30, ATP5MF, RBMS1, FAM9B, MRPS21, TFR2, PDE4DIP, PRR20D, MAP2K7, EEF1A1, PPP1R3G, LECT2, AOPEP, ITIH3, PDZD8, PRXL2A, ZNF77, ATMIN, PLA2G10, PECR, PSMC4, HAPLN4, SLC25A12, SNAPC5, GTF2IRD2B, LDLRAD4, MAP6D1, PRSS41, LIMS3, C9orf57, SPATA6, ID2, DRC11, NAA30, OR4C46, LGALS12, IQSEC1, SNX10, RSPRY1, DCAF7, SMIM22, SVIL, ZNF726, AGO2, CT47A1, OGA, NDUFAF6, MEP1A, KLF10, GRIK5, PCDHGA8, SLC46A2, DGAT2L6, AMBRA1, NOL7, TUFT1, MAPK8IP3, SLITRK3, TPP1, VGLL2, RASSF2, CT47A10, NFKB1, BDKRB1, ZNF670, CHML, OR2B11, EYA1, TAF5, LRRC49, C8orf33, IFIT3, RNF217, WFDC11, PACSIN1, NAXE, HSFX2, FOXA2, FABP6, RNF20, TSSK2, RPL13, PIP4P1, TJP2, HSD17B8, TIRAP, USP17L24, CLIP4, TBCE, TBC1D22A, DHX35, USP27X, ZNF454, SYT6, TBC1D14, CFAP141, MMS22L, CACNG5, CAPN8, LTBR, SMIM17, DOC2A, SH3BGRL3, CTCFL, LHB, BOLA2B, GSTM2, SNTG1, FPR1, FGR, METTL17, ANKRD53, PRM3, IQCN, MBD3L4, GATB, TUBAL3, CHKA, FAM135A, GOLGA6L9, CBFA2T2, CCN1, HSPA2, SULT1A2, RGS20, BAIAP2, FBF1, PPIAL4E, MEST, PALM2AKAP2, DCBLD2, TNP2, ATP6V1H, RUSF1, FAM111A, ZNF302, ADORA2A, SLC15A4, ZNF597, ZNF706, CCL28, UBXN1, STRA6, DMRT1, RIPPLY2, BTRC, VPS18, OSBPL9, ZBTB18, CABP5, SPINK5, SLC5A3, ANLN, IL18BP, CTBP2, HRH1, ELF5, CD9, RNF5, RSPH10B, BNC1, USP17L25, GPX3, PACSIN2, ZNF571, BCAP29, ALKBH8, TVP23B, RHBDF1, JAGN1, PHC2, PIGY, MBD3L5, TMEM215, BRSK2, RAB14, PRAMEF15, PYM1, SHISA3, RBFOX3, HNF4A, LILRB3, SPDYE6, HNRNPU, SERPINB1, SERPINA2, ZNF667, SCP2D1, IL38, METTL13, EHD2, CTSK, NUTM2B, PPM1D, RPS27, MAP1S, USP17L28, CDH17, WDR38, ZNF266, CCDC73, GORAB, HCRTR1, ZBTB20, ACTBL2, RLN2, ATP8A2, LAIR1, ACAA2, KRTAP13-2, TMEM273, NUB1, COX8A, EFCAB6, TMEM68, FABP7, FCRL1, ATP2B4, CACYBP, SLC26A6, GAREM1, NAT8, UFSP1, ADAMTS9, KCNQ4, GLRX3, CPSF3, C12orf56, SYBU, CHMP4B, CT47A11, TAS2R5, ARHGAP27, GOLGA6A, GP6, ARHGEF18, NID1, IL1A, SLC18A2, ELMO1, PCED1B, GHITM, CTXN2, ZBP1, ADAP1, GHR, SRRM2, TMEM101, RAB12, PXYLP1, WSB2, BCL2L2, KMT2D, MTHFD2, MAGI2, CSH2, NNAT, RPS7, NPIPA8, STIMATE-MUSTN1, HEYL, SLC26A7, PCDHA10, AREG, PHOSPHO2, TOP1MT, DGKH, EIF3C, ARMH1, JUND, SENP8, HSD3B7, TMEM204, PASK, MOSMO, ARID3B, CCR6, CALD1, CLEC18A, PROSER3, FBXW12, DHTKD1, ZNF528, EI24, HOXA6, INCA1, ACOT7, TARS2, KIR2DL1, CALN1, ARHGAP30, TTYH2, HYCC1, PRNP, ZNHIT6, TRMT10C, SAMD4A, OR10J1, GALNT15, CSNK1G1, FPR2, PRR20A, COX7A2, IL9, PDIA3, TIMM13, KRTAP4-2, SLC17A2, SMKR1, TYW1B, PIK3R4, MT1B, IMPA1, RPE65, JAM2, PCSK5, MCRS1, ZRANB1, ZNF214, STIMATE, PRDM2, NAA20, ZNF502, HIPK4, DMKN, MAJIN, TAF1B, SECTM1, CLCC1, YBX1, KCTD10, EXOSC1, RRAS2, TESK1, ANKRD34B, ACOT2, LIMS1, ATP9A, CFAP298, HMGA1, NPHS1, NXT2, SGTA, RABGEF1, DSN1, SPPL2A, GTF2IRD2, WDR54, GRAP, SRD5A2, SLC25A17, EYA3, GALNTL5, SPRED1, VWC2, POTEH, NAAA, VTCN1, GSDMC, TBX20, CROCC, RRM2, PPIAL4F, EGR2, IFT88, SLC39A8, AS3MT, FRK, R3HDM4, STX7, RGS3, RIMKLA, CAPSL, OLAH, ALB, MEFV, GAR1, HPCAL1, TCEAL4, DUSP18, LIFR, AKAP19, GAGE2B, SLC7A7, TOM1, PPIAL4D, MYLK, OR3A1, C5orf34, NHP2, OXR1, PTPN18, RPS9, MIOS, FUZ, SPIN4, MAPKAPK5, DEFB115, PPIL2, F12, PIR, DHX33, GPT, ZNF284, PLOD3, FBH1, POC5, UHRF1, OR4N2, LRRIQ4, WNT10B, CLBA1, ATP5MF-PTCD1, CD302, VPS26C, NIN, RTN4RL2, AP2M1, TMIGD2, NOP10, C4A, CBLL1, CT47A8, PLOD1, RBMY1B, ENTPD6, CHMP4C, DDI2, DAP, ADPRHL1, ADAM12, ZSWIM3, NXPH2, LHX9, CXCL5, MKS1, DHX36, AMBN, C4B_2, MAP2K6, XBP1, TNIP1, USP17L29, CEACAM5, CHCHD5, EIF3M, TEX11, TBC1D12, IER3, CA3, ABCB5, RGS12, TRAM1L1, PEF1, VAMP8, CCNA1, ACKR1, PPARGC1B, SLK, APP, DEDD2, PDE2A, OR2A12, RPL36AL, AFF3, F13A1, TIPARP, ABL2, MRPL41, PHAF1, AGT, DOK3, SEMG2, ADAM19, DAB2IP, AGXT2, BOLA2, RXFP3, MOV10, ADAT2, VPS37B, CHCHD2, ORM1, RMDN2, MRPS16, CT47A12, PPP1R35, TELO2, ZNHIT2, PGR, USP17L5, HIBADH, RACGAP1, TRHR, CUX2, HOXB13, ADPRS, NDUFA8, MATK, CA9, ENDOG, COL27A1, ATP2C2, FADD, CR2, NEUROG3, NUTM2A, FKBP11, ZNF276, WWTR1, USP17L26, TTC3, KLHL17, PDZD11, STK3, FSAF1, CRISPLD2, CT47A4, GPER1, BCAR3, EFCAB14, PTPRZ1, ANXA2R, ARHGEF3, TMEM88, PYURF, TBC1D9B, GDF9, GOLGA8J, CHTF18, ESR2, METTL6, GSTK1, SRRT, GDI1, HGH1, FADS2, USP17L13, SLITRK2, DHRS4, SCMH1, UNKL, ACKR5, TMEM37, FNTB, NUP43, NBPF8, H1-0, SLC35G5, TNS3, GAL3ST4, H4C15, ZC3H4, SRSF7, ZNF106, GALP, CABIN1, CD86, SPATS1, ANAPC15, RAB35, ADAMTS13, CAB39, PRKAG2, C4B, EMCN, MYO1H, R3HCC1, CT47A2, NKPD1, G3BP2, DDI1, IQCF1, SSX2IP, VMO1, ERI2, S1PR3, PMPCB, CT47A5, ATP5ME, CTPS1, NCOA2, USP47, RHPN1, GOLGA8A, CEP57L1, TRERF1, MBLAC2, ABTB3, ASIC3, PXDN, KIAA0586, CD99, SCRT1, C16orf89, HERC4, LRRN3, ZP3, CYP2W1, SERPIND1, G0S2, DNAJA4, CASP7, RPS12, PDE4B, CTAGE15, FYB1, ARFIP2, ZNF638, CAPS, SRM, RTN2, SLC13A3, ABCF3, ZNF556, PRR20B, LBX1, UQCRB, ELK4, RARRES1, EPDR1, CEL, ACTR3
